Paper: PMC4906613
Source: Rummagene, which extracts columns of genes from supplementary tables. Genes are given as human symbols even where the study used another organism, and not in the table's order.

Column: ol-12-01-0073.nxml--Gene1
Caption: growth response 2 (EGR2), EGR3 and proline, glutamate and leucine rich protein 1 (PELP1) (**Table III**)  The top 10 ranked TFsFOXC1GATA3ESR1FOXL1PATZ1MYBSTAT5AEGR2EGR3PELP1
Genes (13): AAGAB, ABCD4, ACTR5, ADAM22, AHCTF1, AIP, AK2, ALKBH1, AMD1, AMELX, AMH, ANKRD12, ASIC1

Column: ol-12-01-0073.nxml--TF
Caption: growth response 2 (EGR2), EGR3 and proline, glutamate and leucine rich protein 1 (PELP1) (**Table III**)  The top 10 ranked TFsFOXC1GATA3ESR1FOXL1PATZ1MYBSTAT5AEGR2EGR3PELP1
Genes (10): EGR2, EGR3, ESR1, FOXC1, FOXL1, GATA3, MYB, PATZ1, PELP1, STAT5A
